Paper: PMC12045629
Source: Rummagene, which extracts columns of genes from supplementary tables. Genes are given as human symbols even where the study used another organism, and not in the table's order.

Column: develop-152-204324-TableS26.xlsx-Table_S26-Table_S26_List_of_primary_and_secondary_antibodies_used_in_the_study
Genes (15): ACTA2, ALDH1A2, CDH1, CKM, FABP4, GRHL3, KRT10, KRT14, KRT15, KRT5, KRT72, PPARG, TAGLN, UPK1B, UPK2
